Paper: PMC11846186
Source: Rummagene, which extracts columns of genes from supplementary tables. Genes are given as human symbols even where the study used another organism, and not in the table's order.

Column: 13023_2025_Article_3599.nxml-Table_1-Unnamed_0
Genes (10): ZFYVE19, ABCB11, SLC51A, SEMA7A, USP53, KIF12, MYO5B, NR1H4, VPS33B, ATP8B1
